Paper: PMC8873536
Gene lists read by software from the paper's tables and supplementary files (Rummagene). Names were converted to human gene symbols, whatever the organism studied; row order is not kept.

Column: main.nxml--mRNA
Caption: could be regulated by both miR-199a-5p and miR-422a with a score greater than 90 (**Table 3**)  Common potential target mRNAs of miR-422a and miR-199aTMEM245RSPH4AZBTB20CDCA7LSULF1ZNF124
Genes (6): TMEM245, CDCA7L, RSPH4A, ZBTB20, SULF1, ZNF124
